Paper: PMC8254861
Gene lists read by software from the paper's tables and supplementary files (Rummagene). Names were converted to human gene symbols, whatever the organism studied; row order is not kept.

Column: 40095_2021_Article_407.nxml--Test
Caption: thermal power and the exchange rate per unit area of the equipped surface (Table **6**)  Experimental test resultsC1C2H1H2H3H4H5H6H7H8H9H10H11C3C4C5C6C7
Genes (10): C3 C4A HSPB8 C2 C7 HMX1 RLN2 H1-0 C5 C6
